Source: Rummagene, which extracts columns of genes from supplementary tables. Genes are given as human symbols even where the study used another organism, and not in the table's order.

Genes (16): PTTG1IP, HMOX1, PSMB9, NACC1, TARS3, EPS8L2, ZNF891, KRT7, SPANXB1, LETMD1, HPRT1, SRGN, TOX, S100A4, ANXA4, ATP5MC3
Column: JCMM-23-1116.nxml--Protein_name
Caption: migration and tumor angiogenesis, a mass spectrometry‐based proteomics method was employed. A total of **1**  The list of differentially abundant proteins in shOSX and OE‐OSX cells, compared with their levels in their respective controlsFold changeANXA4ATP5G3EPS8L2HCCRHLA‐DRAHPRT1HLA‐DPB1HLA‐DRB1HMOX1KRT7LMP2NACC1PTTG1IPS100A4OSXSPANXB1SRGNTARSL2TOXZNF891

Paper: PMC6349213
